Paper: PMC7616751
Gene lists read by software from the paper's tables and supplementary files (Rummagene). Names were converted to human gene symbols, whatever the organism studied; row order is not kept.

Column: keae308.nxml-Table_1-Nearest_gene
Genes (5): HLA-DRB1, NEK6, CCDC88B, IL1R1, ANKRD55
